Paper: PMC3429780
Source: Rummagene, which extracts columns of genes from supplementary tables. Genes are given as human symbols even where the study used another organism, and not in the table's order.

Column: 10549_2012_2188_MOESM1_ESM.docx-0-Gene
Caption: Supplementary File The supplementary file contains a detailed description of materials and methods, Supplementary Table 1, Supplementary Table 2 and the matlab code used for signature development and signature validation. Supplementary Table 1 shows the association of individual DNA repair biomarkers with response to olaparib in the breast cancer cell line panel with use of the non-parametric Wilcoxon rank sum test. Supplementary Table 2 lists the 118 unique DNA repair biomarkers from [Wang X, Weaver D (2011) The ups and downs of DNA repair biomarkers for PARP inhibitor therapies. Am J Cancer Res 1 (3):301–327] and the Kyoto Encyclopedia of Genes and Genomes (KEGG) database, divided according to the principal DNA repair pathways BER, NER, MMR, HR/FA, NHEJ and DDR (DOCX 159 kb)
Genes (36): PTEN, MLH1, ERCC4, USP11, ATM, SEM1, H2AX, ERBB2, BRCA2, TNKS, ATRX, PARP1, PARP4, TP53BP1, TP53, CHEK1, PALB2, XPA, CHEK2, XRCC2, RAD51, XRCC1, ERCC1, PARP2, XRCC3, RPA1, XRCC5, LIG3, BRCA1, ATR, JTB, XRCC6, TNKS2, FANCD2, MRE11, PRKDC
